Gene lists read by software from the paper's tables and supplementary files (Rummagene). Names were converted to human gene symbols, whatever the organism studied; row order is not kept.

Genes (24): CD7, SNRPC, CACHD1, LRRN3, ANXA1, COL3A1, ID1, ZC3H12D, CD248, UPF2, CCDC32, PDIA3, C21orf91, HNRNPLL, ROBO1, GPATCH4, NRCAM, INTS10, C1D, VRK2, ARHGEF4, SRRM1, FBLN2, OARD1
Column: mmc11.xlsx-Sheet1-Table_S10_Age_prediction_model_based_on_transcriptome_and_NAD-modified_epitranscriptome_using_elastic_net_regression_related_to_Figure_6
Caption: R = 0.90 and p = 1.4e-13 (Figure 6B and Tables S8, S9, and **S10**)  Table S10. Age prediction model based on transcriptome and NAD-modified epitranscriptome using elastic net regression, related to Figure 6

Genes (24): CD7, COL3A1, PDIA3, NRCAM, ANXA1, ARHGEF4, FBLN2, LRRN3, CD248, C1D, CACHD1, ROBO1, SNRPC, CCDC32, GPATCH4, C21orf91, SRRM1, VRK2, HNRNPLL, OARD1, INTS10, UPF2, MT-ND6, ZC3H12D
Column: mmc11.xlsx-Sheet1-Unnamed_3

Genes (488): ABI3, RTRAF, LSMEM1, IER3IP1, RGS18, CCL3L3, SUB1, PIGF, NRGN, DERA, GLOD4, NSRP1, RPL7, IDH3A, RPL6, DRAP1, RAD23A, HIGD1A, TAF12, COMMD8, UBE2L6, FTCDNL1, LSM7, HP1BP3, IDH2, MMAA, BAG5, DERL2, ERRFI1, RPLP2, LAG3, LXN, JAKMIP1, EMC2, CYBB, CD40, ECI2, TICAM1, RNASE3, TATDN1, TRIP10, OR4D1, BNIP1, RPGRIP1L, FASTKD3, CBLL1, FKBP2, PRELID3B, NUP37, SMAP1, RXFP2, PTMS, FPR1, THAP1, PLAAT4, EEF1AKMT1, ID3, PCIF1, ODAD4, THOC7, ZC3H15, LYRM2, CD27, SUMO1, RTP4, ZBED5, ZNF616, STMP1, PCYT1B, CCL2, GAR1, ITGB1, HBA1, SEPTIN4, PRKCH, FN3K, SRFBP1, ZNF385A, IFT80, CENPU, APH1B, HMGN3, NDUFC1, CSPP1, ATP5PF, PPDPF, RBFA, TMEM117, PAK1IP1, ATIC, CDC42, CD8A, SNRPC, ISOC1, CXCL10, RPL7L1, POT1, RWDD2A, ABITRAM, ARPC4, UQCC5, TAF15, LCP1, TGFB1, METAP2, CEP15, HBB, FAM227B, LIN7B, OAT, MTCH2, NUDT7, ZMAT2, HDGFL2, MAGOH, DLEU7, GPR3, SH3BGRL, LPAR6, SPATA33, ASNSD1, ANAPC13, CCL3, ELOB, PDIA3, SAP18, ZNF528, DYNC2LI1, S100B, TRMT10C, RGS2, RBPMS2, ATP6V0E1, UFSP2, SPATC1L, GTF2H5, RPF2, FCER1G, RPS27L, GTF2H2, CALM2, NIT2, UBE2Q1, NGLY1, MED27, EVI2B, IPPK, SLC17A5, PPBP, TIMP1, ZNF821, DNAJC6, TMEM109, MEIS1, HMGN1, FIGNL1, ZNF22, PTS, MKS1, ATP6V1G1, RAB3GAP1, KIZ, CUL4B, KLRF1, SNX3, FKBP1B, DNASE1L3, RTN2, ZNF610, JKAMP, RBP7, PCSK1N, UBA2, GLIPR2, CARD16, CETN3, GZMK, ZDHHC3, LPCAT4, BATF2, NDUFA3, KLRD1, CTBP1, NUCB2, UAP1, NENF, CD69, YIPF1, MT2A, HAT1, MOB4, KHSRP, TCN1, TNFRSF10C, MGST3, METTL22, CD58, MYCT1, BEX4, CUTC, NUTF2, ATP6V1D, SDF4, C12orf75, ZCRB1, PLP2, PDLIM1, KLF10, ATP6V1E1, GPATCH11, RNF146, STX17, PCBD1, POLR3F, SNRPB2, BTLA, RBM17, CST3, RING1, RPS27, TALDO1, SDHAF4, SHD, HNRNPH3, MTX1, TSLIG1, KGD4, FANCA, KCTD6, TMEM126A, COL3A1, PDCL3, ZNF146, CINP, IFT52, MAP1B, S100A11, CNN2, TVP23B, MATN2, TXN, COPS8, GFPT2, ANXA3, PCNP, DPH6, EXT2, CDC42EP1, CLPTM1, ATP5MK, CWC22, MRPL13, GGPS1, C1orf162, NIT1, MED31, NXPH4, RAB3A, LILRB2, TCAIM, CKAP2, METTL18, NUDT15, LY6G5C, LDHA, ATP1A3, R3HDM4, SLC16A11, MORN2, ERCC8, KLRC3, AK9, UBE2E1, CD3E, FAAP24, KLRK1, VDAC1, RBMX2, SMIM8, ELOC, CD2, MYL9, BOLA3, VEGFB, WASHC3, GLUL, TAF3, DCTN6, FZD6, POU2AF1, ESF1, STX8, EIF4EBP3, NDRG3, NQO1, STEAP4, CD40LG, MDH1, ELOA, ABLIM2, TEX30, MRPS35, HAPSTR1, GBP3, SLC35F6, PRIM1, RNLS, REEP3, PTGER4, CNBP, FMO4, ZCCHC10, ANKRD9, HSF4, SHLD2, AP3S1, RPS15, ABHD5, COPZ1, DCPS, RCBTB2, KRT86, MTIF3, OARD1, PEG10, PRPF40B, CHCHD10, SNTA1, GPX3, HGD, LYSMD2, IMPA2, SUSD3, SMKR1, FXYD5, TANK, VBP1, CFL2, RHBDD2, IFT25, NEXN, LY96, ARRDC3, PFDN1, CWF19L2, SETD9, S100A10, FKBP1C, KCTD18, NCR3, TSC22D3, PARPBP, CCNB1IP1, NRSN2, USF2, OXSM, MTHFD1L, TTC38, DTX3, POTEE, MAK16, PLA2G7, ZNF80, RPL28, TNFRSF17, ACP1, RTL8A, CUL1, POP4, PPID, HSF2, RPL22L1, LRRC28, CYC1, CEBPZOS, CISD1, IGF2BP2, EIF1B, PNPLA2, GEMIN6, RPS26, PA2G4, SKP1, KIN, FHL1, CASP8, VDAC3, GAPT, SPCS1, SFR1, TRAPPC3, NDUFB4, TRMT10A, INTS10, CLEC9A, SHISA4, CLEC4E, RPL26L1, ECHDC1, AK6, APOO, COPS7A, COTL1, GSTM2, C14orf93, PYHIN1, SMIM19, ANP32A, PDE9A, TPK1, DEPTOR, ALOX5AP, DNAH6, TEX9, CENPW, CCDC112, HCST, RPN2, LYZ, VIT, PLGRKT, GPR137, UQCR10, RGS1, GGACT, LAPTM4B, OMA1, METTL5, ERGIC2, GNLY, COX6C, CSTA, ATOX1, GMPR, APOBEC3D, CASP3, GPATCH4, PCBP1, FOXP3, STAC3, ATP5F1E, ZNF468, IWS1, ARPC1A, HMGN5, RNF208, ATP5MF, SNRPG, CD200, GPR34, PEX11B, FRG1, SIRPB2, SYTL3, ARMC6, CLIC3, LAMTOR1, TXNDC9, THAP6, ALG6, EFL1, MGST1, PSMC4, TMOD1, TTF1, MTERF1, BBOF1, LIMS2, NUP35, C1D, CLEC4D, CAPZA1, BABAM2, PDCD5, SMAGP, ZNF771, CHPT1, SNCA, KCNMB1, GTPBP4, APOBEC3H, SKIC8, NDUFB5, TAF9, MED4, CCL4, GPR18, PABPC3
Column: mmc5.xlsx-Sheet1-Table_S4_Lists_of_newly-identified_NAD-RNAs_in_PBMCs_of_old_adults_n_695_related_to_Figure_4
Caption: total of 809 NAD-RNAs from human PBMCs (Figure 4A and Tables S2, S3, and **S4**)  Table S4. Lists of newly-identified NAD-RNAs in PBMCs of old adults (n = 695), related to Figure 4

Genes (498): FCER1G, GLUL, CEP15, C12orf75, RPL7, HAT1, C1D, PRKCH, PNPLA2, OR4D1, EIF4EBP3, SHISA4, PCSK1N, GNLY, FZD6, CFL2, GEMIN6, ZCRB1, MAK16, OXSM, SLC17A5, IMPA2, PCNP, HAPSTR1, AP3S1, CCL3L1, MT-ND6, PABPC3, HP1BP3, CD2, ALOX5AP, SDF4, RTN2, APH1B, GZMK, AK6, CUL4B, ABI3, ERGIC2, MDH1, LYRM2, GBP3, CLEC9A, KCNMB1, TMEM126A, TSC22D3, CTBP1, CINP, SUMO1, CUL1, INTS10, ITGB1, SNCA, FKBP2, PLP2, PPDPF, FXYD5, C14orf93, CLEC4E, TRMT10C, PLAAT4, MYL9, FPR1, IFT52, PFDN1, ATOX1, TCN1, GSTM2, GFPT2, ATP5MK, TMOD1, ZNF528, MOB4, PDIA3, PDCD5, BNIP1, VDAC1, KHSRP, DTX3, DEPTOR, POLR3F, SPATC1L, TTC38, HMGN3, RAB3A, TMEM117, DYNC2LI1, ATP5F1E, TPK1, TATDN1, SPCS1, WASHC3, HBB, CWF19L2, ID3, KGD4, NDUFB5, ANKRD9, ESF1, CALM2, HIGD1A, APOBEC3D, KIZ, RGS2, ASNSD1, HBA1, KCTD18, SNRPG, NUCB2, CNN2, SMAP1, RPS26, KLRF1, GPATCH11, ECHDC1, PCYT1B, SNRPB2, GPR3, DCPS, HDGFL2, ISOC1, CASP3, ZCCHC10, IPPK, STX17, C1orf162, PDCL3, PSMC4, DERL2, MAGOH, IDH3A, LDHA, DERA, SLC16A11, ANXA3, STX8, DRAP1, NQO1, BAG5, NDRG3, UBE2Q1, CWC22, TEX30, HNRNPH3, FHL1, CETN3, OAT, ATP1A3, NENF, LCP1, COPS7A, GPATCH4, EMC2, GAPT, HGD, COTL1, POP4, SNRPC, IFT80, POTEE, VBP1, CLIC3, NRGN, CCL2, STAC3, CCL4, RAD23A, ELOA, MT-ND4, ZNF385A, CENPW, STMP1, ATP6V1D, APOBEC3H, MT-CYB, GMPR, BBOF1, DLEU7, CYBB, ATP6V1G1, RPS15, POT1, RPS27, RNLS, TRAPPC3, TNFRSF17, PAK1IP1, CISD1, NIT1, MED31, CCL3, COX6C, ZC3H15, ZNF821, OMA1, LPAR6, CD58, SEPTIN4, BOLA3, ODAD4, RAB3GAP1, MT-ATP8, PARPBP, APOO, THAP6, MTX1, NDUFB4, SFR1, VEGFB, NEXN, RBP7, UAP1, GLOD4, HMGN5, BABAM2, RGS18, FOXP3, SKIC8, ZMAT2, CXCL10, BEX4, LAG3, R3HDM4, STEAP4, MTIF3, LXN, MT-ND4L, UQCC5, NDUFA3, NCR3, RGS1, EVI2B, CCNB1IP1, S100B, RTP4, KCTD6, ABLIM2, LYSMD2, ATP5PF, CD27, CBLL1, PDE9A, MED4, ANAPC13, MT-CO3, LRRC28, ABITRAM, FASTKD3, FMO4, ZNF468, NXPH4, CYC1, TRIP10, SH3BGRL, GLIPR2, CAPZA1, TANK, NSRP1, PRELID3B, FN3K, PYHIN1, IER3IP1, GPR137, KLRC3, ZNF616, TRMT10A, CDC42, TCAIM, CSTA, RPL7L1, METTL18, ELOB, PCBP1, CASP8, PEX11B, RCBTB2, MT-ND5, SRFBP1, SMAGP, JAKMIP1, TALDO1, TEX9, RPL22L1, ATP6V1E1, RBM17, PLGRKT, FIGNL1, CLPTM1, HCST, LAPTM4B, ANP32A, GTF2H2, LPCAT4, PRPF40B, SNX3, DNASE1L3, NUTF2, MKS1, FTCDNL1, S100A10, TIMP1, SIRPB2, CEBPZOS, MT2A, S100A11, REEP3, TICAM1, TAF15, ARMC6, CHCHD10, MATN2, BATF2, MT-ND1, CD40, JKAMP, PCBD1, PTGER4, MEIS1, EXT2, MRPS35, GAR1, CENPU, GPX3, LIN7B, SMIM19, MTCH2, NUDT7, PLA2G7, NDUFC1, MRPL13, EEF1AKMT1, LY96, PIGF, CD8A, RNASE3, BTLA, METTL22, UFSP2, ELOC, COL3A1, ABHD5, GPR18, ZNF22, NUP37, CARD16, ERCC8, UBA2, MT-ND2, USF2, RTRAF, CCDC112, PTS, UBE2L6, RPLP2, SPATA33, IGF2BP2, GGACT, COPS8, SUB1, KLF10, ATIC, ZBED5, NUDT15, ZNF771, LILRB2, THAP1, RBMX2, ZNF610, FKBP1C, NIT2, KIN, PCIF1, SHD, LSM7, SKP1, RWDD2A, CDC42EP1, COMMD8, TAF9, RPL6, ECI2, RPN2, RHBDD2, KRT86, DNAH6, MGST3, UBE2E1, RPF2, RPL28, RNF146, NGLY1, MGST1, ZNF146, UQCR10, FAAP24, ATP6V0E1, METTL5, VDAC3, SMKR1, SETD9, SUSD3, CUTC, LSMEM1, EFL1, ACP1, CD3E, COPZ1, FAM227B, ARRDC3, CSPP1, LAMTOR1, RPGRIP1L, PA2G4, POU2AF1, TTF1, AK9, CD69, PRIM1, RPL26L1, ZNF80, PPID, TXNDC9, ARPC1A, IFT25, MTERF1, MORN2, THOC7, CD40LG, SHLD2, SMIM8, NUP35, HSF2, FRG1, HSF4, RNF208, GPR34, CLEC4D, GGPS1, TNFRSF10C, TXN, KLRK1, KLRD1, DNAJC6, CHPT1, LIMS2, TMEM109, RTL8A, ERRFI1, CD200, LY6G5C, HMGN1, DPH6, FKBP1B, IWS1, RING1, SYTL3, OARD1, RBFA, NRSN2, GTF2H5, MTHFD1L, DCTN6, RBPMS2, RPS27L, PPBP, SAP18, CST3, FANCA, ALG6, PTMS, MED27, TBCE, EIF1B, ZDHHC3, TVP23B, GTPBP4, MYCT1, SNTA1, VIT, SDHAF4, TSLIG1, RXFP2, METAP2, TGFB1, IDH2, CKAP2, TAF3, TAF12, MAP1B, MMAA, SLC35F6, CNBP, PDLIM1, ATP5MF, YIPF1, LYZ, PEG10, ARPC4
Column: mmc5.xlsx-Sheet1-Unnamed_6
Caption: total of 809 NAD-RNAs from human PBMCs (Figure 4A and Tables S2, S3, and **S4**)  Table S4. Lists of newly-identified NAD-RNAs in PBMCs of old adults (n = 695), related to Figure 4

Genes (27): ZC3H12D, ANXA1, ARHGEF4, SLC35C1, C21orf91, LRRN3, KCNA3, BEX4, NRCAM, NEFL, ATF1, IFIH1, ZNF875, CD248, VRK2, ROBO1, SLC25A25, GPATCH4, CACHD1, HNRNPLL, SRRM1, RAP2B, CD7, ID1, POLR1C, NAA16, FBLN2
Column: mmc9.xlsx-Sheet1-Table_S8_Age_prediction_model_based_on_transcriptome_using_elastic_net_regression_related_to_Figure_6
Caption: (MAE = 4.2; Pearson’s R = 0.90 and p = 1.4e-13) (Figure 6B and **Tables S8**)  Table S8. Age prediction model based on transcriptome using elastic net regression, related to Figure 6

Genes (27): LRRN3, CD7, HNRNPLL, VRK2, NRCAM, BEX4, NAA16, ZNF875, IFIH1, SLC25A25, CD248, ARHGEF4, POLR1C, ANXA1, MT-ND6, RAP2B, FBLN2, NEFL, C21orf91, ATF1, KCNA3, ROBO1, GPATCH4, ZC3H12D, CACHD1, SLC35C1, SRRM1
Column: mmc9.xlsx-Sheet1-Unnamed_2
Caption: (MAE = 4.2; Pearson’s R = 0.90 and p = 1.4e-13) (Figure 6B and **Tables S8**)  Table S8. Age prediction model based on transcriptome using elastic net regression, related to Figure 6

Genes (366): GAPT, LPCAT4, RGS2, SIRPB2, C12orf75, RWDD2A, USF2, LAMTOR1, POP4, TTF1, TAF9, SAP18, EMC2, ABI3, MTCH2, NDUFC1, ABHD5, UQCC5, CITED4, CLIC3, KRT10, OAT, PDCD5, PDLIM1, LAPTM4B, COPZ1, VEGFB, SKA1, RPS27L, COX6C, TMOD1, BNIP1, PTS, TVP23B, HMMR, ZNF80, CISD1, PCBD1, ZNF468, BOLA3, FKBP1B, CD40LG, HIGD1A, EXT2, NUCB2, NIT2, RPL22L1, FOXP3, ZNF610, ESF1, DNAJC6, PTMS, PSMC4, TNFRSF10C, EIF4EBP3, HCST, TXN, STX8, LY96, GAR1, CD58, RHBDD2, PDCL3, ECHDC1, CNBP, SLC35F6, JAKMIP1, NRGN, APH1B, CCDC85B, PCBP1, ATOX1, RGS18, SHD, BATF2, S100A11, TRMT10C, ATP5MK, TAF15, ZC3H15, NCR3, ANAPC13, LIN7B, TMEM60, SNTA1, STAC3, MMAA, APOBEC3D, HDGFL2, PCIF1, SCAF1, TAF3, CXCL10, PPBP, VBP1, NHERF2, S100Z, HBB, FXYD5, ZNF146, TSLIG1, NXPH4, CETN3, ZMAT2, UPF2, GEMIN6, ABITRAM, IGF2BP2, SLC25A19, METTL22, CDC42, EIF1B, TSHZ2, ECI2, NUTF2, SH3BGRL, CCDC32, HAT1, TAF12, HMGN3, AK6, ZCCHC10, MYL9, ANXA3, PLP2, EVI2B, S100B, NUP37, CUTC, CLEC4D, CDT1, JKAMP, IWS1, REEP3, ATP6V1D, STMP1, NDC80, AK9, THOC7, AKAP9, NDUFB5, SKIC8, PDE6G, WASHC2A, CINP, MED31, GZMK, DRAP1, ZNF771, SUB1, CLEC4E, GPR18, NENF, METTL5, CASP3, RING1, ODAD4, KLRF1, CD3E, TGFB1I1, KRT86, MYCT1, RBFA, NEXN, APOBEC3H, BAG5, RPS27, MOB4, TIMP1, CCL2, MGST1, VDAC3, RPF2, NUDT7, CBLL1, ANP32A, UBE2L6, ISOC1, MATN2, CASP8, ZNF37A, PEG10, SMIM19, RPL26L1, IFT25, LYZ, KIN, POTEE, ZNF385A, LPAR6, MISP3, YIPF1, NRSN2, PCYT1B, NUDT15, HBA1, TGFB1, ATP6V0E1, LGALS12, EFL1, ELOA, CYBB, KALRN, ERCC8, MED4, C1orf162, ATP1A3, ZCRB1, IDH2, FAAP24, FN3K, FRG1, GMPR, GNG5, DLEU7, TSC22D3, MORN2, DERA, ARRDC3, MTHFD1L, BTLA, SNCA, C20orf96, CCL4, ATP6V1E1, COTL1, LIPT1, KHSRP, TPK1, CD27, RGS1, MTIF3, RNF208, GSTM2, VDAC1, NSRP1, IFT52, METAP2, RXFP2, GLUL, LAMP5, CHPT1, TMEM126A, CEP15, IFT80, DCPS, GLOD4, KLRD1, ITGB1, MRPL13, LRRC28, SUMO1, LILRB2, PRELID3B, OXSM, IMPA2, C14orf93, DTX3, NGLY1, RPL7, CHCHD10, THAP1, ACP1, CARD16, VIT, CCL3, CALM2, PRIM1, MRPS35, FAM227B, UFSP2, APOO, RTN2, KLRK1, PEX11B, ZNF837, ZNF575, PPDPF, IPPK, DNAH6, SNRPC, NDRG3, PA2G4, SPACA9, ZBED5, MED27, PFDN1, ALOX5AP, SMAGP, ZNF616, FKBP2, PARPBP, PNPLA2, CTTN, SPCS1, KGD4, CSPP1, SNX3, GPR137, ATP5PF, PAK1IP1, TMEM117, INTS10, ID3, TRIP10, MDH1, KCNMB1, FPR1, ZNF528, DCTN6, TCN1, RPGRIP1L, RTL8A, KCTD6, CWF19L2, CLPTM1, RTRAF, PLA2G7, STX17, ATP5MF, BABAM2, PGLYRP1, LYSMD2, PRPF40B, CD69, CFL2, PIGF, AP3S1, RTP4, SFR1, PRKCH, GPR34, MTERF1, LYRM2, PPID, CEBPZOS, PYHIN1, SLC16A11, ATP6V1G1, COMMD8, HGD, CSTA, CCL3L3, HMGN1, RPL28, RPL7L1, NDUFB4, SDF4, GLIPR2, BEX4, FIGNL1, RAD23A, ATP5F1E, TEX9, ARPC4, GPX3, TATDN1, SMAP1, PLAAT4, CYC1, GGACT, LSMEM1, CST3, EEF1AKMT1, DYNC2LI1, FCER1G
Column: mmc3.xlsx-Sheet1-Table_S2_Lists_of_newly-identified_NAD-RNAs_in_PBMCs_of_young_adults_n_556_related_to_Figure_4
Caption: us to identify a total of 809 NAD-RNAs from human PBMCs (Figure 4A and **Tables S2**)  Table S2. Lists of newly-identified NAD-RNAs in PBMCs of young adults (n = 556), related to Figure 4

Genes (378): CISD1, MTERF1, SMAGP, TAF3, LRRC28, ZNF616, CD27, ZNF771, JAKMIP1, NRSN2, AK9, HMGN3, MRPS35, BEX4, RTRAF, VIT, PRELID3B, RXFP2, GZMK, VBP1, ID3, TCN1, SUB1, HAT1, MT-ND1, APOO, CSPP1, TMEM60, PCBP1, SMIM19, CCL3, SNX3, C12orf75, KLRK1, LGALS12, NXPH4, CASP3, MT-ND2, FIGNL1, CINP, POTEE, TVP23B, CHCHD10, NENF, UBE2L6, INTS10, PRIM1, NCR3, SIRPB2, MMAA, KLRF1, NUCB2, DERA, DTX3, LYRM2, STX17, ATP5F1E, NHERF2, ESF1, C20orf96, EIF4EBP3, C14orf93, GPX3, RPL28, KRT86, CSTA, GPR18, RGS1, UFSP2, GMPR, ALOX5AP, FAAP24, MT-ND5, RPF2, BAG5, RTL8A, ATP1A3, MRPL13, LIPT1, FAM227B, CDC42, THOC7, VDAC1, MTCH2, GPR137, TRMT10C, PCIF1, SPCS1, CITED4, LAMP5, CALM2, METTL5, TMEM117, GPR34, IFT80, NDRG3, PARPBP, CYBB, NDUFC1, MATN2, TMOD1, PRKCH, ZNF610, AK6, NDUFB5, MYCT1, TGFB1I1, ANXA3, SKIC8, GAR1, MTHFD1L, CETN3, CD69, RTP4, CLEC4D, APOBEC3D, MED31, KCNMB1, NGLY1, MOB4, NUDT7, CASP8, NIT2, PLAAT4, TATDN1, CLIC3, REEP3, STMP1, LILRB2, TMEM126A, PPDPF, PIGF, ECHDC1, ATP6V1G1, ARPC4, HDGFL2, PRPF40B, TTF1, PEG10, CCL3L1, TPK1, HBA1, SAP18, KLRD1, ZBED5, NRGN, ZNF837, PFDN1, NDC80, SLC35F6, TGFB1, SCAF1, ZC3H15, RAD23A, SNCA, COX6C, ZCCHC10, CTTN, IMPA2, ATP6V1D, TSLIG1, APH1B, ZNF385A, CEP15, MGST1, FKBP2, OAT, SH3BGRL, RPL22L1, ZMAT2, ODAD4, ATP5MF, TAF12, RPL7L1, SPACA9, CD58, NDUFB4, C1orf162, MED4, NUP37, PDLIM1, RHBDD2, LSMEM1, ARRDC3, MT-CYB, ATP6V0E1, DLEU7, IGF2BP2, S100B, LYSMD2, ECI2, POP4, TAF9, RPGRIP1L, ATP5MK, PCBD1, ZNF146, ZCRB1, NEXN, CYC1, IPPK, ERCC8, CUTC, SNTA1, PDE6G, CWF19L2, CDT1, ZNF37A, MDH1, SKA1, AP3S1, OXSM, RPS27L, ACP1, AKAP9, WASHC2A, DRAP1, GNG5, TSC22D3, LPCAT4, CST3, HIGD1A, PPID, CCDC32, PTS, GGACT, PSMC4, JKAMP, LAPTM4B, RNF208, LPAR6, PA2G4, STAC3, MISP3, DNAJC6, STX8, FXYD5, SLC16A11, CEBPZOS, VDAC3, TEX9, ZNF528, CXCL10, UQCC5, PNPLA2, GLIPR2, ANAPC13, MT-ND6, RING1, HBB, KALRN, ABITRAM, FOXP3, BOLA3, TNFRSF10C, PDCD5, GEMIN6, KCTD6, IWS1, MTIF3, EEF1AKMT1, HMGN1, PLA2G7, PYHIN1, EFL1, SHD, LYZ, PPBP, KIN, YIPF1, DCTN6, GLUL, COTL1, BATF2, ATP6V1E1, MED27, SNRPC, LY96, CLEC4E, TAF15, THAP1, CD3E, KRT10, ZNF80, SMAP1, PLP2, NUTF2, TXN, ABI3, DNAH6, MT-ND4L, TBCE, HCST, ANP32A, IDH2, SLC25A19, BABAM2, DYNC2LI1, LIN7B, USF2, VEGFB, COMMD8, EIF1B, SFR1, CCDC85B, ATOX1, FPR1, CCL2, GLOD4, GAPT, RPS27, CARD16, TRIP10, SDF4, CFL2, CCL4, PEX11B, FRG1, FCER1G, HGD, MT-ND4, TIMP1, GSTM2, CHPT1, ISOC1, ZNF468, RTN2, SUMO1, RGS2, RGS18, PDCL3, CD40LG, RBFA, PCYT1B, NUDT15, FKBP1B, CBLL1, BTLA, RPL7, DCPS, PGLYRP1, CNBP, PTMS, MT-ATP8, METAP2, ATP5PF, LAMTOR1, S100Z, ITGB1, MT-CO3, NSRP1, TSHZ2, IFT25, KGD4, EXT2, FN3K, RPL26L1, METTL22, PAK1IP1, ABHD5, KHSRP, IFT52, EVI2B, COPZ1, HMMR, MORN2, APOBEC3H, EMC2, RWDD2A, CLPTM1, UPF2, S100A11, MYL9, ELOA, NBL1, BNIP1, ZNF575, MT-ATP6
Column: mmc3.xlsx-Sheet1-Unnamed_6
Caption: us to identify a total of 809 NAD-RNAs from human PBMCs (Figure 4A and **Tables S2**)  Table S2. Lists of newly-identified NAD-RNAs in PBMCs of young adults (n = 556), related to Figure 4

Paper: PMC10716591 (part 2 of 2)
